Paper: PMC7006094
Gene lists read by software from the paper's tables and supplementary files (Rummagene). Names were converted to human gene symbols, whatever the organism studied; row order is not kept.

Column: 12711_2020_Article_528.nxml--Gene
Caption: for each population. Since the pCADD model is based on the Ensembl pig annotations [**5**]  Top 40 SNVs according to pCADD*Alt:Frq that are presumably intergenic according to the Ensembl Sus scrofa gene build, annotated with NCBIlncRNARSU1RBFOX1KCNIP4MYO1HZBTB20
Genes (7): POLR1B, PNKP, PCK1, LEPR, NR6A1, TADA2A, PPARD

Column: 12711_2020_Article_528.nxml--NCBI-gene_build
Genes (5): ZBTB20, RBFOX1, KCNIP4, MYO1H, RSU1
